Paper: PMC12536659
Gene lists read by software from the paper's tables and supplementary files (Rummagene). Names were converted to human gene symbols, whatever the organism studied; row order is not kept.

Column: main.nxml-Table_2-Location_of_the_closest_gene
Genes (34): SLC25A30, PDZD2, ENDOV, JAML, ADAM9, PRKRIP1, ARHGEF28, VGLL3, MMD, KDM4A, BLCAP, LRRIQ1, PI15, YTHDC1, COG6, SNX31, CKAP4, GFPT2, HSD17B4, BAIAP2L1, SPIDR, YAE1, WWC1, FGF10, THSD7A, NSG2, FAM170A, BARHL2, SH3RF3, CNR1, ADAMTS5, SYK, UTP18, KCTD3
